Gene lists read by software from the paper's tables and supplementary files (Rummagene). Names were converted to human gene symbols, whatever the organism studied; row order is not kept.

Genes (1325): KMT2D, CHRNB2, CRTAP, ITPKC, USP35, FCGRT, DLK2, LTK, FBXW4, C19orf18, P2RX5, PCDHGB3, TMC6, BTBD19, TRABD2B, RAB42, MXRA8, GPX4, TCN2, SULT4A1, CARNS1, ADAM33, GRB10, MCOLN3, WHR1, ADRA1D, UCP3, DENND6B, RGL4, PHKA2, SULF2, RILP, ABCC5, CD34, ARSA, RSKR, DEDD, SLC35E2B, PCDHGB1, FBLN7, ALS2, ASB16, FAAH, RNF175, CHRNE, LFNG, ZNF251, SLC44A3, KCNJ6, COL16A1, METTL3, SHFL, CLCN2, BSN, CCDC183, PLB1, NUPR1, JMJD7, LZTS2, TOM1, PYCARD, RGS11, GOLGA8B, TADA2B, TMEM132E, PLXNB1, PCDHGA4, WDFY3, H6PD, FSCN2, SCRN2, MYL5, EBLN2, MUC20, GP1BA, CIRBP, PC, PARM1, BCL2L2, CCDC78, PTH1R, HEXD, FAM43A, CRTC1, TREH, ACO2, RDH5, ZNF76, TSPAN9, FBXL15, PRSS27, MT-CO2, YJU2B, C22orf23, CEL, TMEM158, RAPGEFL1, ZFYVE1, PCDHGA7, NBPF12, ACIN1, KCNK6, GABRG3, MYH14, SPIRE2, COLQ, KCNC4, DMWD, PDE7B, GPR162, KNDC1, ZNF440, COL23A1, ACTN3, OGDHL, NISCH, PRICKLE2, PABPN1, FITM2, MDGA1, POGLUT1, CLK3, NAT9, CYB5R1, DOCK3, ADAMTSL4, LYSMD2, SYCE2, IFFO1, ZSWIM8, MID1IP1, SAXO4, RASGRF2, MYO18A, GDPGP1, LRRC75B, TMEM145, RNF24, MVK, VPS13D, IDUA, SRPX2, BOC, MAU2, RHOF, OSBPL2, ATP2A2, TMEM120B, NBPF20, LAMB1, CHKB, MKNK1, TEN1, MOB3C, TMEM151B, SCART1, STARD8, PCDHGA1, TMEM80, DNHD1, PCDHGA5, KATNIP, PTGDS, ARHGEF17, B4GALNT1, BDH1, SCPEP1, CZIB, IL11RA, TMEM63A, SORCS1, CHAD, TMEM130, MYL3, ZNF446, ARRDC1, INSM1, MINDY4, LEAP2, SOD3, ADGRL1, SLC39A11, TSC2, MYOM3, MGAT3, INO80B, ZNF547, LGALS3BP, SERPINF1, IRGQ, SPACA6, CASTOR1, UBAP1L, TRPV1, ADCY8, AMPH, PPP1R12C, SCUBE2, SLC16A5, COL18A1, PRRT2, LENG8, LLGL1, GPR78, TMEM132A, MYH7, ABCD1, C8orf82, NDUFB9, ZBTB42, MST1, JUP, COQ6, COL11A1, KIAA1614, DLG4, MTLN, VSIG10L, NFRKB, BANP, ZSCAN29, MX1, PCDHGA6, SEC16B, SLC27A3, ARVCF, DTX3, TUBGCP4, MAPKBP1, KAT8, MYO15A, STK36, INCA1, EPDR1, TTLL3, CLDN5, DXO, MFAP4, DGKD, AKAP1, SORCS2, TMEM164, VCAM1, TENM4, FCHO1, C12orf42, THSD7A, CYP27A1, DHRS1, BRSK1, RXRA, ANO5, FBXO17, KHNYN, COL5A2, MROH6, CELSR2, ARHGEF2, SELENOI, EMP2, HOOK2, COL1A2, SPTAN1, SH3GLB2, SLC2A11, L3MBTL1, NPRL2, SPMIP1, SLC25A18, LGALS9, GAA, GALNT7, IQCN, SIDT2, MIB2, ANXA6, SH3PXD2B, JAKMIP3, SPPL2B, SLC26A1, NCAN, CTDSP1, SEMA6C, MAN2B2, PTGES3L-AARSD1, CFAP58, ATP2A1, PRICKLE4, FAM149A, SLC25A29, MCRIP2, FHDC1, FBXL2, NGFR, CCDC57, TMEM120A, EXD3, SIRPA, CDC42BPG, FUCA1, ARMH1, TMEM205, SMARCD3, OCA2, AJM1, LAPTM5, PTOV1, COLGALT2, NPIPA1, GTF2IRD2, TMEM42, RNF214, AP3B2, KDM4B, ALOX12, IGSF22, IDNK, ZSCAN9, CHST2, ERMP1, ORMDL3, YJEFN3, ENGASE, SLC33A2, SIX5, ZNF318, NCKAP5L, KMT5C, CCDC120, ELMO3, AP5S1, MAPK8IP2, RHPN1, CACFD1, SPTB, PHETA1, ENO3, ADCY5, SEC31B, PACS2, SLC29A3, PLCL2, NBL1, SGSM2, IGSF8, CFAP251, AADAT, EME2, ANO8, BCAM, HYAL1, SLC29A2, UBE4A, ZNF428, TMEM44, DNAH1, PCDHGA12, TNFRSF25, MICAL3, CYB561D2, SLC7A3, NTNG1, PSMB8, ANGEL1, EVI5L, MOCS1, C12orf57, QTRT1, CHRNA1, CAPN3, ZNF132, FHL1, MAP3K12, PPM1M, CHRNA10, VWA5B2, DCAF8, ADAMTS17, PEX5, NPEPL1, CTIF, MMP11, MTHFSD, ITM2C, ADORA1, COL9A3, SLC2A4, INPP5J, NAAA, FAM78B, ENDOG, DEPDC5, ITGA7, CCDC159, POLR3E, SLC43A1, TBC1D10A, IFI27L1, MED23, KCNJ12, IFIT3, HOXA5, WBP1L, CPLX2, CASKIN2, PDGFRB, GPD1, NUMA1, TMEM213, TMUB2, SCRG1, COQ8B, TXNRD3, TMEM59L, SPATA31H1, NPB, EDA2R, DOCK1, USP40, KIF5A, TSSK4, SH2D3C, PRKRIP1, LDLRAD2, CUL7, GPT, FNBP1, TMEM143, MPV17, NPIPB15, RASD1, ZNF425, TMEM216, FLNC, CORO2B, SLC6A12, MAGEH1, LDB1, QRICH2, SLC19A1, PRPH2, SLC46A1, PDZD7, KCND1, TRPT1, ATOH8, PHEX, KLHL35, CDC42EP5, SLC22A17, ADRA2B, FRY, CES4A, KLKB1, ENTPD5, GPR35, ALX3, NDUFS2, PALD1, NAXD, CACNA1C, SLC49A3, MMP2, APOE, SRRM4, ALPK3, SNX33, TNK2, MYO1F, DCC, TPCN1, ZBTB40, FAM186B, AKIP1, FKBP9, TMEM187, SIRT3, TMEM131L, ISLR2, MAST3, DNAAF8, PCOLCE, IFT27, DLGAP3, TEKTIP1, NID2, ADA2, PCDHGB5, GNPTG, ZFYVE26, DHCR7, CSAD, RYR1, IGSF9, BBC3, ANKLE1, TMEM219, DLEC1, ABHD14B, SCN4B, MUSK, PACSIN1, EPHB3, KIAA1549, ADAMTS13, STIM1, TMEM204, ACOT2, RPL10, PLA2G4B, USP43, MAN2C1, LCAT, HEMK1, GTF2IRD2B, AKT2, ALAD, PCDHGA9, SLC9A7, ANGPTL8, ATP5F1A, TMEM63B, C1QTNF1, CCL2, HDAC11, COQ8A, SREBF1, APP, RBKS, RCCD1, NYNRIN, TNK1, MACO1, DHRS7, MRC2, PTCH2, BRSK2, PHYKPL, TMED4, LUC7L, NFASC, SLC6A9, PKD1, ZNF862, SNTA1, LHX4, NBPF26, DPM3, JMJD7-PLA2G4B, MBD6, PIGV, ANGPTL6, ACAP3, GPC2, SVOP, RARG, ZNF773, CD46, NBPF19, C2CD3, PARP10, SETD4, D2HGDH, IRF9, CNPY4, MORN1, GNPTAB, NFE2L1, HSPG2, FOXH1, VWA5A, SEPTIN5, ZSCAN22, HDAC10, DDIT4L, PINLYP, ZGLP1, SAP25, ZNF513, PADI2, C1QTNF6, TUBGCP6, SEZ6L2, TF, TUBG2, SLC18A3, ALG11, LRP1, HERC1, ZNF135, OGG1, PROB1, EFNA4, NRBP2, MMP19, DGCR2, PLAC9, BCO2, FAM234B, LZTR1, TRADD, MMRN2, PHAF1, ARHGEF7, IFITM1, NICN1, GARIN5A, MROH7, GPR173, CHRD, CSRNP2, PRX, ERBB2, PPARGC1B, ZFAT, PSKH1, FBXO42, PCDHGC5, CYB5D1, INPPL1, CA3, EFNB1, WDTC1, FRAS1, CCNL2, MAB21L2, ATP9B, PLA2G6, AKAP17A, DAG1, HRC, ZBTB48, KLHL36, FHOD3, CARD14, SGSM3, CUEDC1, MAP1LC3A, CYB561D1, NAA38, SDR39U1, SP110, LTBP3, NPHP3, MEIS3, ROBO3, TMEM179, ITGA2, PWWP3A, EPHX1, TJAP1, SEPTIN9, PYGL, TNN, PPM1N, CDK3, ISLR, SIN3B, CACNA2D2, ZNF512B, VPS28, VILL, RNF122, ECEL1, NBPF11, ECHS1, CCS, GRM4, ECH1, MAN2B1, DUSP28, CMTM8, RBM6, TM2D3, STAT2, DNM1, MACF1, SRPX, SKOR1, MICAL1, GRM2, DNAJC16, C6orf89, DHRS12, FCSK, SAMD14, PSPN, ADAM11, CACNA1B, SRL, RAB3IL1, CLDN15, KLHL22, DIS3L2, CHPF, AGAP9, TBKBP1, ENTREP1, KIAA0513, UNC119, SEMA4A, SYNGAP1, EBF2, PKD2, OBSL1, RIC8B, GRIN2D, AVIL, DENND1A, SLC27A1, ASPNAT, SRCIN1, PYROXD2, ACOT11, HES6, ATG7, GALNT16, SLC38A3, CILP2, ARHGAP44, GPR108, UNC5C, ST6GALNAC6, KLC4, SLC35E3, DCDC2B, MAP4K1, CRTC3, KANSL3, CELF3, ANKRD34A, GJA5, NEK8, RTN4RL1, ACAD10, DCHS1, GALNT17, RPUSD4, PCDH19, AGRN, KIFC2, TMEM150A, CERCAM, HSD11B2, ZNF764, LMF1, RUNDC3A, TAMALIN, PTGDR2, CCDC40, COL5A3, EZH1, ALDH4A1, PLEKHH3, ADAMTS14, TMEM150C, ZNF79, TMEM94, LRP8, WFIKKN2, ABCD4, ARMCX4, DRC3, CHRNB1, MYH13, SCN5A, C19orf25, TYW1B, APOC1, BCR, ABCA7, ERMARD, AHDC1, PDXK, TRMT44, SUSD6, PILRA, SLCO3A1, REEP2, IFITM3, IQSEC3, GOLGA2, HIC1, PACSIN3, NBAS, ARHGEF10L, ARMH4, CACNG4, MVD, TMEM91, DMTN, CX3CL1, TTBK1, GRIPAP1, ATXN7L2, CEMIP, OVGP1, AMT, CLCN6, C15orf62, PAQR6, GAL3ST4, FRMPD3, ARID3A, PLEKHA6, HCAR1, HAPLN3, MYH3, PCDHGA8, SLC4A8, CELF6, IZUMO4, GRIK3, NES, PABPC1L, TMEM39A, PTPRS, MRGPRF, TBC1D16, CTSH, NEIL1, OBSCN, PHF1, NADSYN1, INHBE, ARMC12, KREMEN2, PCDHGB4, ACAA1, MGAT5B, ZNF763, CNTN3, PARP6, PRDM15, ADCY9, LENG9, HMGCL, JAG2, GAS6, TRAPPC9, MAGED1, CRB2, FAT2, MAVS, USP6, THBS3, RIPOR3, IL18BP, DNAJC4, PCDHGA2, CDHR1, MTMR3, PARP14, SHANK1, PHYHD1, GALNS, MANBA, IGFN1, AGAP5, ACCS, IGF2R, PLOD1, TMEM25, SWSAP1, MAP3K10, ZBTB12, ZBTB4, GALT, C16orf89, ZNF692, BACE1, SLC6A13, WDR59, UBE4B, ATP2B4, GPC1, PLIN5, PLEKHA7, PRRT4, TTC21A, GSDMB, C17orf107, EVC2, CEBPD, MYO18B, GP1BB, TPSG1, RYR3, C5AR1, ZNF266, CACNB3, ZBTB22, GSTZ1, LRP2BP, NATD1, WASHC1, RNF207, MICOS10-NBL1, RTN2, ZDHHC11, RGS12, BRD1, ERGIC3, IL17D, ANKRD23, CERS4, NPFF, MZF1, DND1, FADS2, VASH1, ZNRF1, ENDOV, SMPD3, FAM20A, PCDHGC4, B9D1, C2orf92, CELF5, COL5A1, TMEM86A, CLSTN2, MTMR4, ACTR1B, MPZL1, SYNE1, MMP15, ABCC6, CACNA1S, ZNF703, BGLAP, GLMP, CYP20A1, ITIH4, BMP8B, TIRAP, AKAP8L, PSEN2, CHST7, PCDHGB7, HGFAC, HCN3, LAMC3, AGER, STK38, CORO7, GPRC5C, LAMA3, NCSTN, SLC13A4, UBA7, MAPK8IP3, NPAS1, TSSK3, BMPER, AGAP4, FAM193B, PCDHGB6, HEPH, MEGF6, P2RX1, FBXO44, CPT1C, C3orf62, TBC1D10C, RAD52, CLCC1, ELFN2, NHLH1, WDR13, LAMB2, MAGEL2, DNAJB13, FAM171A2, PCDHGA10, PCDHB3, WDR91, YPEL4, HCN4, KIF26A, NDN, B4GAT1, POLL, ASPN, LRRC4B, ALDH1L2, DYSF, ADORA2A, CD160, DHX58, ZER1, ZNF789, DOCK6, PKDREJ, SLC37A1, CRELD1, REM2, MARF1, TAF8, PGAP2, ZCWPW1, MYMK, ANKRD13B, CELSR3, SFRP1, PCDHGA11, ZDHHC1, CPT1B, PCED1A, SARS2, ARHGEF37, SNED1, GLIS2, SFRP4, ACADS, PLEKHG3, MELTF, KIAA0319L, LPIN3, CARMIL3, HDAC6, ITIH3, TMEM121B, ANKRD29, ACER2, FAM131A, ZNF687, ZNF699, EHBP1L1, CRAMP1, COL27A1, PHF21B, LRSAM1, CAMK2B, CNTN2, NYAP1, TPCN2, PBXIP1, PCDH12, RAB3IP, RPRM, MYCBP2, MANEAL, NDST2, CYS1, EEFSEC, ANKZF1, C1orf54, INSR, HHATL, SCNN1D, SSTR2, DCAF11, ZNF337, ASS1, FAM89B, ABCA2, BRICD5, HOXB6, LIME1, GPAT2, NPIPA3, SMG5, MYO15B, FBXL8, TRIM22, CYTH2, AP1G2, CPZ, SLCO4A1, ZNF74, MPST, CD37, TP53I11, GPC4, AIG1, STK31, MAGED2, BTBD17, GDPD5, PSMG4, PGGHG, TP73, ITGA6, SHANK3, TRAPPC14, ERMAP, SLC36A1, VXN, TMEM59, SNPH, FZD9, PKDCC, TYRO3, ADAMTS10, EFHD1, NHLH2, CDK10, PHF24, MADD, ASB1, ZIC2, ABCC8, SLC9A3, CRABP1, EEIG1, ISYNA1, SLC22A23, ZNF688, SHISA7, PHLDB1, NLGN2, TBC1D17, SYNGR1, BMP1, PCDHGA3, EGFL8, RIC3, PRRT3, SYT1, PTPRA, TMEM88, PROCA1, ZFHX2, PROX2, ABCA4, SYNGR2, ZNF581, METTL25B, PIGZ, LRRC66, IL10RB, HSD17B8, CCR10, RAPGEF1, CADM4, LMBR1L, RTN4RL2, CACNA1A, SH2B1, GGT7, SLC25A34, SCN4A, OSBP2, PCDHGC3, LAPTM4A, CHRNA3, TRPM4, MATCAP1, FBXL16, UNC13B, CRYGS, ADAMTS15, PLD3, ELMOD3, PSAP, CLK2, NR1H3, POPDC2, LRTM1, SPATA6L, NXPH3, NFATC4, DPYD, MYOM2, GABBR1, TMEM134, MAP6, NBPF14, GDPD3, MMP25, FAM229A, SLC9A2, BEGAIN, PNKD, MAS1, LRRC56, STARD10, F3, OS9, PER1, SELPLG, MYH1, PCSK4, DISP3, SLC22A31, GBA2, ZNF618, PGAM2, CLSTN3, CATSPERG, HOXB5, TMEM63C, JAM3, HGSNAT, PTDSS2, DRP2, TCF25, DNAH17, EXTL1, CNNM3, RTL1, NOTCH1, CABYR, SPTBN1, PLCD1, TLX3, TMTC4, LCNL1, QTGAL, HDAC4, MPPE1, ANKS3, GSG1, VMAC, CFAP410, MAMDC4, PDPK1, ACAD8, RASL11A, UGT3A1, SECTM1, NINL, NOTCH3, CDH3, RPP25L, ZNF7, ERN1, CD40, DRC5, RASGEF1B, SPATA20, SARM1, PLTP, NBPF10, CRMP1, DLL3, SLC30A3, CLTCL1, IFI27, NEO1, STRA6, KCNAB2, SNX21, XIRP1, DNAH10, ASIC4, SATB2, SYPL2, CHRNG, HSF4, MYH2, NBR1, PHPT1, COPZ2, CDK5RAP3, ASGR1, SLC16A12, PGPEP1, TMEM198, CDH15, DOCK8, GJB2, FBLN1, CUL9, SUGP2, TIPE1, WNK4, SLC2A10, ICOSLG, DDX60, SEPTIN1, COL9A1, PGAP3, S1PR5, ADGRE5, PPP1R16A, SLC67A1, SLC18A1, EGR2, HMG20B, GCHFR, EIF2B5, TSPAN14, TRIM66, GPC6, EFS, PCDHGB2, CAPS, IGSF21, PSD, ROM1, TNS1, ZNF497, STK25, SLC25A45, ZNF587, ELL3, CMTM5, ZNF333, ASIC3, TECPR2, ST3GAL3, TRAF4, ACOX2, TBC1D24, CBX7, CADPS, FREM1, RHBDL1, RSAD1, PNCK, MYH7B, APBA3, WDR27, MPND, ABCA1, DMPK, ZNF500, NSMF, ZBTB17, MMP17, SLC41A1, NEK10, SUOX
Column: elife-76649-supp1.xlsx-15_FILT-0_2-cluster-7-gene_name

Genes (1107): AP2A1, FAM110A, AMFR, SMIM7, NEFM, METTL23, PIF1, PMFBP1, ELOVL4, ARMC6, USP4, MAP3K3, TNFRSF1A, TMEM268, ABHD14A-ACY1, DPF3, TMEM41A, GPR75, XRCC3, LARS2, PARP3, PAM16, GPN2, OTUD5, PLK3, CDPF1, CCM2, FAT1, CDC34, USE1, HYAL2, FBXW9, P2RX3, ZNF202, LGALS1, CCDC157, ASTE1, PHLDA3, EDC4, NCLN, RRP12, DOLPP1, AARS2, CBX6, CCDC22, GALNT18, DSE, METTL27, ORAI2, PIPOX, RNF40, LRRC8E, MYADM, DZIP1L, SLIT2, INTS1, NFIX, PDIA5, SEC13, TNRC6A, EFNA2, BACE2, SPTBN2, COL6A3, INF2, TMEM179B, BLVRB, PMPCA, ERCC3, PTPN18, BRD9, CFB, HOXA10, GNL1, NDRG3, NRBP1, INO80C, LZTS1, MAP1S, JAGN1, LAMTOR4, STX4, PYCR3, AKR7A2, ISOC2, RFXANK, MOB3A, RMDN3, FAHD2A, IPPK, AAR2, NSUN5, BCS1L, MDFI, GTPBP2, TNPO2, SLC25A39, YLPM1, DLGAP4, PRDM16, CYTH1, CPNE2, C1orf122, LEMD2, CD151, TNFRSF6B, MRPL27, MYO9B, KLC2, PLOD3, ODF2, KHK, ENTREP3, FLYWCH2, PRRC2A, TMEM184B, PHRF1, MAEA, ACOX3, PALM3, TXLNA, POLR2A, SLC35H1, BCL9L, SH3BP5L, CDK5RAP2, HAGH, PER2, CCDC107, SLC35E1, TNFRSF10B, MFSD1, ZNF628, TCTN3, BAHD1, PSD4, SESN2, CLDN11, ACY1, SLC25A38, CISD3, TENM3, MTOR, NDST1, DHRS11, SNX15, ATP6V1H, CTSB, EPB41, EVA1B, ATG4D, PHC2, KIF21B, USP36, DTNB, SELENON, AQP3, CAMKK1, AMBRA1, C12orf60, SLC5A6, CYB5R2, TBC1D2B, TRAF7, AHNAK, UQCC2, MICALL1, DAGLB, ARL16, RNF216, FAM171A1, LSR, CDIP1, C2CD2, PSMB5, TBXAS1, CYBA, ENKD1, RMND5B, PHC1, NELFCD, NRP2, IGFLR1, PTGES2, PPP1R9B, PKN1, CPSF1, UNC5B, NUBP2, ATXN2L, NINJ1, SHARPIN, JMJD6, FZD5, BAIAP2, CTTN, TRNAU1AP, ARHGDIG, PRELID3A, DDX5, STAT6, B4GALT7, PLEKHO2, EXO5, ZNHIT1, COMMD4, RGS10, DBNL, PRPSAP1, SHKBP1, LETM2, DNAJC14, TMPPE, KDELR2, TM9SF1, UBN1, MBD1, MARCHF2, ANKRD9, ADRA1B, TSSK2, PCNX1, NDUFB8, GPR83, E4F1, UNK, FLII, PLXNA2, AGPAT3, TREX1, JMJD8, COX6A1, MAFK, SPNS1, CEP295NL, TIMM17B, TMEM222, EP400, ZNRD2, PFKL, APLP2, ALG1, LAMP1, PRR12, FBRS, COMTD1, TARS2, TMEM147, UBQLN4, DVL2, DCTN5, SPSB2, CUTA, NFKBIB, USP5, BGN, MYO1C, SIGMAR1, TFIP11, CREB3L2, COPE, BOD1L1, MIIP, THOC6, FLYWCH1, RIPK1, REPIN1, PRPF40B, NPRL3, SCAND1, CEP170B, TICAM1, PXN, C19orf44, PCIF1, P3H3, ZNF341, DPAGT1, SSR4, PUS1, EXT2, UGGT1, MPRIP, SUN2, SLC35B1, DAPK3, BLOC1S3, TMEM192, SURF4, NUAK1, JDP2, DHCR24, CSTPP1, FKBP8, MRPL38, THAP11, STX1A, TYSND1, CDK9, NPLOC4, SPNS2, MBOAT7, GPRIN1, STUB1, KATNB1, TPST1, FZD4, ACOX1, LPCAT1, PPME1, G6PC3, RAB11B, UNC45A, TSPAN4, P2RY11, PIGN, MSTO1, STX1B, PCNX3, EMC1, RCN3, NFKBIZ, PSME2, CLUH, RNF31, ABCC11, DDX42, CFH, TUSC2, AMN, SLC22A15, FBXO31, TRIP10, SPOUT1, C5orf58, ZNF747, RELN, ITPR3, NICOL1, EHD2, CORO1B, NECTIN2, TPD52L2, ZNF213, GABPB2, ZNF629, ARHGEF1, DUSP18, OSBPL5, ESYT1, TIMM29, ZBTB45, SCFD2, GFOD2, ZNF839, B9D2, ZNF319, DNAJC17, RTN1, ZNF282, PRR14, SPATA2L, ETS2, MAT2A, CLPTM1L, HERPUD1, DPM2, CTSZ, ADCY1, TRIM68, FOXRED2, SEC16A, INTS15, COG8, CYFIP2, DDX51, MAP2K2, CRELD2, MON1B, FOXC1, VSIG10, TMEM39B, UBE2G2, XNDC1N, ADGRA3, RIN3, PIP5K1C, ANG, NOL12, RDH13, HSCB, HUWE1, MYG1, CCDC71, GPRASP1, SYNDIG1, CHCHD6, SAP30BP, DNLZ, FBXL14, RDH11, EGFR, DDRGK1, HARS2, FDX2, SCARF2, SGF29, IGF1R, PABIR3, ZNF408, BET1L, TBC1D13, PIGO, TSR3, TONSL, MPG, NSD1, CCDC74A, SQSTM1, SLC44A2, TMBIM6, FAM20C, CCHCR1, EXOSC10, PRKD2, BAP1, TMEM140, PHF2, PLD4, BEST1, EGLN2, HMGXB3, LHFPL4, SNAPC4, GPS1, ABHD16B, SEMA4F, TMC7, CNTNAP3, RELL2, LDLR, CLN6, NDOR1, AUP1, VPS33B, RGS3, HSF1, SBNO2, FANCA, LIMS2, SLC15A4, TRIM11, MFAP5, RNF166, PACC1, LIPE, SEC61A1, DPF1, DDOST, KCNJ14, CRACR2A, DDB2, FAS, CATSPERH, OTUB1, TRABD, EOLA2, E2F4, BCAP31, SELENOS, TRIM26, ZFPL1, RAD9A, AP4B1, SCAMP4, ITGA10, ATP6V0A2, PPIP5K1, ADAM19, SLFNL1, DNPEP, TIGD1, CHGA, FBXO46, SETD1A, IKBKG, DRG2, ZNF707, RTEL1, ATP8B2, PRKCZ, EMC3, WTIP, POM121, ARFGAP2, PPM1F, DOK4, RAD54L2, ZDHHC7, UPF1, UBIAD1, NEU1, ATAD3B, PLSCR3, TP53I3, CD63, KMT5B, AP4M1, ZNF442, UROD, TANGO2, TTC39B, CAPRIN2, HRK, AAMP, TOP3A, MLLT1, PTDSS1, MPZL3, DEF8, PEX5L, GSS, SRGAP1, GMDS, NADK, ZFP36, GPX8, SPATA2, FIMP1, GRK2, LRRC47, ICAM3, PRKAB1, FBXL13, ATN1, PYGO2, ATP1B3, SCAMP3, CDHR2, MFSD2A, NHSL3, CRTC2, TMX2, RERE, TIMP2, ENTPD4, PIM2, MECOM, SYNE3, TRIM3, ZNG1F, SCYL1, UQCC5, PIEZO1, TRIM65, HM13, BOLA1, MRTFA, FICD, GRB14, TMEM115, EMILIN1, ADCY3, DHPS, KEAP1, VASN, RGS19, FUZ, DDX11, KIF7, FASTKD4, DRAM1, MFN2, INPP1, SRA1, PNKP, MKS1, CEP131, C11orf68, NOP9, VPS33A, CDIPT, TFE3, CA13, AGPAT1, TMEM218, BSG, MLST8, SBK1, NAA60, PAPSS2, STT3A, MRNIP, C1orf159, RASSF1, STRN4, MAPK3, ADCK2, IQCC, ERP29, FZR1, NAGA, PDIA3, PDLIM7, TESK2, SNX17, PRKCSH, POLR2H, GFER, RNASEH2C, SLC27A4, MPDU1, NFATC2IP, MTMR14, CC2D1B, HOXA6, CIZ1, UBOX5, LOXL1, POGLUT2, PAXX, TINF2, UBALD1, PGBD1, RER1, AGPAT2, SLC2A8, ATP6V0B, SLC39A3, WDR55, ATG101, ADM2, DHRS7B, SLC66A2, GTF2H4, HVCN1, NFKB2, MRPL41, RAP1GAP2, FURIN, POLDIP3, MRM1, ELP1, COASY, MGRN1, C2, NWD2, COPG1, COPA, SOX15, ATG13, AGFG2, KRI1, TARBP2, EDC3, TIMM13, ZNF768, ACBD6, BOK, L3MBTL2, ABHD1, WDR37, KHDC1, ZNF239, KIAA2013, PRAG1, CARD9, ARSB, CACTIN, MUS81, CHD8, GRAMD4, CHID1, PELP1, ARHGAP23, RMC1, MTX1, PHKG2, BIN3, RBM19, ATXN7L3, CCDC9, GOLGA7B, FNDC8, ZNF710, VPS53, RBM23, UBTD1, ZBTB49, GTPBP3, SNX25, C21orf58, APEH, NDEL1, ACTR5, CXXC1, ATP6V0C, IL15RA, NTHL1, TANGO6, DSTYK, FBXL19, EIF2B4, NRDC, MTG2, DHX30, YY2, POLR3A, CSNK1G2, ST6GALNAC4, GPAA1, P2RX4, LAMC1, RABL2B, VAV2, PIAS3, IRF3, TRIM56, NUDCD3, RAF1, SLC35C1, CDK11B, UQCRC1, DENND4B, BBOX1, BLTP2, SLC39A9, ARHGAP1, FPGS, ARAP3, CTBP1, PML, SETD2, SIRT6, GNB5, SLC31A2, CHADL, EPG5, COG1, USP27X, SDHA, PTGFRN, GCN1, PGP, ZHX1-C8orf76, TMEM185B, CDK5RAP1, CCDC61, MVP, USP11, WWC3, SENP5, COL1A1, SORBS3, GFUS, VAMP5, METTL17, CNIH2, ADIPOR2, KCNK12, TAMM41, PTPN23, SSBP4, ABL1, TRMU, RPAP1, NDUFS3, CNTROB, EPOR, LRRFIP1, TMEM87A, SCRIB, ARPC4-TTLL3, SSR2, TXNRD2, NAPA, ZC3H3, LRFN4, MICOS13, DYNC1H1, IL13RA1, NCOR2, CLBA1, TRNP1, YIPF2, DOLK, GARRE1, MAP4, VARS1, ENTPD6, PABPC4, ARMC9, SPINT2, JKAMP, PLEKHM2, RCC1L, TMEM208, CERS5, KBTBD4, CDKN2D, SH3BP1, OAS3, B4GALT5, FZD8, SLC25A22, INKA1, FOCAD, TMED9, ASXL1, PGAP6, COMT, KAT5, LMAN2, AP2A2, SLC35E4, CFAP184, PITPNM2, LRRC45, MAP3K11, NAGS, MZT2A, MAFG, MIER2, ST3GAL2, RELB, SIVA1, JTB, RELT, HDAC1, SFXN3, SLC45A3, LARP4B, XPNPEP1, WDR46, TTPAL, NAB2, QSOX2, NR2F6, ANKLE2, ZNF324B, PMVK, HDAC3, POLRMT, YIPF1, CHCHD7, GLB1L, SLC66A1, IL17RE, RPS6KB2, RABGGTA, DUSP8, PCNT, HDAC7, TXNDC5, LIMK2, ZC3H7B, ADPGK, ATP11A, DDX55, ALDH16A1, GMPPB, CYB561D2, DNM2, UBE2O, HID1, GALNT10, TELO2, SGPP2, EPS8L2, BAG6, AAAS, SND1, STRADA, GIT1, MRPL10, PSENEN, RUNDC1, DNAJC5, TRMT1, CEP164, TRPC4, FAAP100, C6orf136, PIAS4, PDPR, AIP, TMUB1, TBCD, FAM114A1, ADHFE1, RNH1, SHROOM1, AAMDC, IP6K1, POU4F2, SLC35B2, CIB1, GRIK5, MON1A, TSPAN17, SV2A, ARHGAP10, PDCD11, SV2C, STX5, SLC25A28, FBXL6, CYB561A3, FOXK1, XXYLT1, MLXIP, STIMATE, COLGALT1, PRR19, TRIM27, CTHRC1, CPSF4, MGAT4B, ST3GAL5, RADIL, NAPRT, GPR156, PLA2G15, APH1A, DHX35, RPUSD1, RNF145, ST3GAL4, AFF3, TTC7A, SLC7A6OS, HPS4, FLAD1, SMG9, CNPY2, PITRM1, TEX261, TIMM44, USP9X, TMEM258, TRRAP, ELOVL1, HGS, SLC7A6, CNTNAP5, ADAMTS4, ZNF212, HARBI1, HYI, GDF15, TBL2, TUT1, SLC25A1, SERPINH1, SMTN, MED16, MED24, TOMM40L, ATP5F1B, MN1, RAI1, ATP5MC1, DDX56, INTS5, DDR2, FNDC1, MLEC, POLE, RAB11FIP5, TOLLIP, KLHL11, PROSER3, YIF1B, SLC61A1, SGPL1, HAS3, STMN3, DHX37, TMEM201, P4HB, ZNF579, DNAJB12, SEPTIN8, PRR22, KRTCAP2, SLC41A3, COMMD5, JOSD2, ZNF622, CHST14, PANK4, DHX34, PDLIM2, LYPLA2, ARAF, TBC1D10B, PARS2, C1orf56, XAB2, ZNF805, SRPRB, INPP5B, TRIM35, SH3GL3, FIZ1, BAD, AHRR, MARK2, CAPN15, DNAJB1, FEM1A, AFAP1, IRF2BP1, COL4A2, STK16, MAP4K2, WIZ, NUMBL, TMEM109, BCAT2, CTH, SEMA4D, RPN2, HEATR6, SLC25A16, HTRA1, CPTP, CSNK1E, UBA1, ACAD9, PLBD2, YIF1A, PPP2R1A, PRMT7, KIF1C, CRLF1, IRF7, SLC68A1, SST, NDUFAF1, ARMC5, CNNM4, ZNF335, CHTF18, TMEM176B, HSPA5, DPPA4, ANPEP, CARS2, GPR19, FKBP15, PHTF1, HYOU1, FXR2, PPARD, DHX38, TPBG, MGAT1, ANKRD54, TUFM, MMP14, NR4A2, SRRT, PHF12, SLC35F6, TLCD1, SSNA1, PCYOX1L, DCTN3, FHOD1, ITGAE, URM1, BMP4, NUDT8, TAX1BP3, COX8A, ABCB9, DVL1, TRIP6, ASL, UAP1L1, MYO5B, UNC50, MIA2, BSCL2, SDF4, FANCC, SLC52A2, TENM2, RPN1, ADAMTS1, NFKBID, SETD6, FERMT3, VPS52, AIFM1, SSC5D, GTF3C1, ZNF274, DTX2, CARD10, C1orf174, RNASE4, CTNND1, CHSY3, FBXO9, USP18
Column: elife-76649-supp1.xlsx-16_FILT-0_2-cluster-8-ensembl

Genes (1109): DDB2, CDK5RAP2, IRF7, ANPEP, USP36, LSR, SST, PGBD1, NUAK1, CDK9, STX1A, MTOR, INPP1, NFATC2IP, VPS33B, ZC3H3, DDX5, NFKB2, RNASE4, RGS19, METTL27, XAB2, ICAM3, DHRS7B, TUFM, PCNT, ELOVL4, UBIAD1, SSR2, POLDIP3, SRGAP1, SELENON, CRTC2, SCAMP4, DNPEP, COASY, ATP1B3, EXOSC10, SLC39A3, SLC22A15, SCYL1, SORBS3, TTC39B, GIT1, IPPK, LIPE, MAP3K3, DDR2, FZR1, TIMM44, GPR75, PARP3, SLC39A9, CNNM4, CDIP1, PER2, FAHD2A, SDF4, CTH, PABPC4, UNC5B, DAGLB, MPRIP, NAA60, ARMC6, ATP8B2, MOB3A, GABPB2, IQCC, HAGH, RER1, PABIR3, DHPS, COMMD5, B4GALT7, SNX15, HMGXB3, GRB14, TNFRSF6B, MRTFA, NOL12, ATG13, NHSL3, PRKCZ, BCAT2, PIF1, MRM1, SRRT, NAGS, MTG2, GCN1, SETD6, PLEKHM2, DZIP1L, C2CD2, NADK, KAT5, FOXRED2, USP5, TMEM41A, FAAP100, HOXA10, RPS6KB2, TSSK2, PHF2, SLC66A2, ZNF408, RNF145, MYO1C, GPN2, CHCHD7, PIGO, FBRS, RGS3, SPTBN2, CYBA, TENM3, NFIX, CCDC157, BCAP31, GLB1L, PLEKHO2, BLTP2, IL15RA, APEH, IGF1R, HEATR6, NR2F6, CFAP184, P2RX4, RDH11, NEU1, NECTIN2, GRIK5, RNF166, MRPL27, RPN1, PDIA3, PTPN18, CNPY2, NDRG3, SCRIB, RNF40, ATP6V0C, PSME2, CHADL, E4F1, CYTH1, URM1, TRNAU1AP, INPP5B, HTRA1, SYNE3, SMG9, SNX17, CNTROB, ZNHIT1, HSF1, TMPPE, RCN3, SLC25A38, KLC2, P4HB, GTF2H4, TRRAP, POGLUT2, INF2, RGS5, CHST14, PLXNA2, ADAMTS1, SLC25A39, LARS2, CA13, P3H3, RPN2, GTPBP2, SLC45A3, ZFP36, UBE2G2, FHOD1, DEF8, UNC45A, SLC15A4, MZT2A, RELB, PPME1, LRRFIP1, INO80C, GTF3C1, DDX51, PHF12, RIN3, NWD2, CHTF18, NFKBIB, USP11, TIGD1, MAP1S, SDHA, MAP3K11, CNTNAP5, FOCAD, UBE2O, YIF1B, RMC1, ADCK2, ARFGAP2, EXO5, MBOAT7, GPR83, STMN3, DPM2, TELO2, HDAC7, MICALL1, NCLN, PANK4, BCS1L, SLC44A2, TTC7A, MAFK, FDX2, NRBP1, JDP2, AMBRA1, FAM20C, RCC1L, TMEM39B, NCOR2, PRELID3A, ZHX1-C8orf76, AMN, UGGT1, CPNE2, RTEL1, MFSD2A, C6orf136, GPS1, POLR2A, GOLGA7B, TBCD, NR4A2, SND1, DVL2, CARS2, DHCR24, RMDN3, RAB11B, PPM1F, ORAI2, RFXANK, HDAC3, C2, LRFN4, BOK, MYO9B, CDK5RAP1, EXT2, ITGAE, NDUFS3, INTS1, HM13, ZNF213, YIPF1, ATP6V1H, PFKL, WTIP, MYG1, REPIN1, MICOS13, PCYOX1L, FBXL14, KATNB1, JOSD2, BAIAP2, SLC35E4, HDAC1, FICD, MEF2B, HOXA6, DSTYK, DPPA4, SLC35E1, PIAS4, CAPRIN2, TP53I3, CTTN, LEMD2, AKR7A2, STX1B, ZNF324B, RIPK1, YIF1A, L3MBTL2, MTX1, VAMP5, USP27X, IGFLR1, SLC7A6, GFUS, NFKBID, MGRN1, TOP3A, STX4, GSS, PIM2, SURF4, ABL1, TRMT1, FURIN, SLC2A8, KIF7, FXR2, CERS5, TMEM115, HSPA5, LYPLA2, ACAD9, JMJD8, RDH13, GDF15, ZNF747, CORO1B, TICAM1, CCHCR1, CSNK1E, DTX2, BIN3, MLXIP, DNAJC5, NDUFB8, TNFRSF10B, CLN6, EVA1B, NDEL1, VPS53, TMUB1, YY2, TONSL, CCDC107, DHX34, XPNPEP1, ENTPD4, COG8, NINJ1, SPNS1, FBXO9, PRR14, ARHGAP10, AGPAT1, GALNT10, SIVA1, CC2D1B, NICOL1, ZFPL1, MRPL38, SLC35F6, SLC66A1, ADHFE1, RADIL, BMP4, OTUD5, TRAF7, TMEM179B, PLA2G15, BOLA1, PGAP6, TMC7, IRF3, TMEM147, MGAT4B, ERP29, POLRMT, UBA1, CUTA, NDUFAF1, EPB41, SPNS2, BLOC1S3, PLSCR3, TRIM65, ATP5MC1, BCL9L, METTL17, ZNF629, RAI1, ST3GAL2, CAPN15, SLC41A3, SBK1, MBD1, SLC5A6, P2RX3, ZNF768, MUS81, TXLNA, LZTS1, FZD4, EHD2, DDX56, ATP6V0A2, RGS10, SGF29, SEMA4D, TNPO2, TBXAS1, HRK, CACTIN, PDPR, SCARF2, COMMD4, BAP1, GPAA1, SSC5D, SH3GL3, C21orf58, STAT6, CIB1, ZNF622, PLBD2, UPF1, ATXN7L3, TIMM13, E2F4, TEX261, PAM16, CCDC71, PRKD2, TMEM192, CHGA, CTBP1, LRRC47, ZNF805, VPS52, SPOUT1, HYI, FBXW9, TMEM268, ZNF710, AMFR, BAG6, KIF21B, FANCC, SCAND1, TMEM184B, PRRC2A, GNL1, TCTN3, VASN, EDC4, TXNRD2, ADIPOR2, PIGN, AFAP1, CSTPP1, RRP12, BACE2, ZNF707, ANG, ENTREP3, AUP1, B4GALT5, AGPAT2, AARS2, OSBPL5, PAPSS2, PITRM1, COPE, NTHL1, STK16, LRRC45, MPDU1, CRACR2A, TRIP6, AP2A2, TAX1BP3, TIMP2, ARAF, INTS15, ATAD3B, PACC1, FKBP15, NAPRT, SPSB2, UQCC5, RABL2B, MAT2A, GPX8, ODF2, MYO5B, SELENOS, DUSP18, CXXC1, NOP9, DDX11, LAMC1, DPAGT1, LETM2, TRIM11, TRPC4, BEST1, TPBG, MAP2K2, PYGO2, CYB561D2, WIZ, GRK2, ETS2, TM9SF1, CCDC74A, EMC3, CNIH2, NUMBL, TBC1D13, TMEM218, VSIG10, PTGFRN, CAMKK1, CATSPERH, COMTD1, RAB11FIP5, UNK, BRD9, PUS1, ZNF628, LARP4B, ACY1, COX8A, RELN, PLD4, ZC3H7B, HARS2, FBXL13, NUDCD3, C1orf174, ARMC9, MAP4, NEFM, C1orf122, PTPN23, DNM2, FLYWCH1, TYSND1, TESK2, ZNF442, PML, PHTF1, PHRF1, ARAP3, SRA1, MECOM, KCNJ14, CIZ1, CPTP, IP6K1, CYFIP2, THOC6, GFER, NUDT8, ZNF319, MIER2, PDLIM7, FERMT3, SGPP2, CD151, YIPF2, USP4, TARS2, DOK4, PSMB5, TMEM176B, YLPM1, TXNDC5, BLVRB, EGLN2, ZNG1F, TANGO6, CTHRC1, SESN2, ELP1, SV2A, CEP295NL, EGFR, FBXL19, UAP1L1, CHID1, LIMS2, CREB3L2, PMPCA, MFSD1, STIMATE, NRP2, CLUH, KCNK12, CFB, LAMP1, ELOVL1, FZD8, B9D2, MAP4K2, ZNF239, PITPNM2, CDHR2, UQCRC1, COLGALT1, IL17RE, UROD, CCDC9, CARD10, MARCHF2, CRELD2, NFKBIZ, CLDN11, PPP2R1A, MLST8, PRPF40B, P2RY11, TMEM222, ANKRD9, TRNP1, TNFRSF1A, STRN4, FANCA, TMX2, SOX15, PHLDA3, STRADA, JMJD6, FUZ, TRIM26, MAEA, TIMM17B, FBXO46, MYADM, LAMTOR4, UBN1, TRIM56, SV2C, PTGES2, AAAS, FPGS, BSG, CEP164, PALM3, UBQLN4, C1orf56, DCTN5, CEP170B, ZNF341, BSCL2, TFE3, PIEZO1, NSD1, ABCC11, PARS2, DDOST, SNX25, RAD9A, CYB561A3, ARHGAP23, XXYLT1, ARL16, MDFI, SLC52A2, ST3GAL4, GPR156, TBC1D7, TREX1, AP2A1, ASXL1, AGPAT3, TRIM3, SPATA2, LRRC8E, PRR22, MPG, CDC34, RASSF1, ABHD16B, CLBA1, PEX5L, ERCC3, KEAP1, KBTBD4, RAD54L2, ZNF335, CPSF4, BET1L, SHROOM1, DHX37, DHX38, HUWE1, SIRT6, PGP, GNB5, NSUN5, FBXL6, FBXO31, EMILIN1, GPR19, FAM110A, TFIP11, C19orf44, COPG1, INTS5, CBX6, DNAJC17, ST3GAL5, UNC50, ST6GALNAC4, ARSB, HID1, GPRIN1, NPLOC4, TMEM109, SSNA1, PRPSAP1, AFF3, COPA, PXN, MKS1, ANKRD54, DRAM1, IRF2BP1, GPRASP1, ALDH16A1, TMEM201, ISOC2, ASTE1, SLC27A4, COL4A2, MRPL41, PDIA5, CSNK1G2, EPOR, DLGAP4, TPST1, HERPUD1, ABHD1, BGN, DDX42, USP18, SUN2, MARK2, EIF2B4, EOLA2, DNAJC14, DHRS11, CRLF1, ZNF282, SSR4, PMVK, RBM19, TBC1D10B, TSR3, SBNO2, CDIPT, PHC2, PMFBP1, ANKLE2, RNF31, ZBTB49, KDELR2, NAB2, SHARPIN, PKN1, MRPL10, KRI1, UQCC2, LHFPL4, GALNT18, SPINT2, PRR19, TSPAN17, ARHGDIG, WDR46, AQP3, ENTPD6, TTPAL, C12orf60, TIMM29, TAMM41, BAHD1, UBTD1, AP4M1, PCNX3, FNDC8, MON1A, TBC1D2B, RABGGTA, ADCY3, RELT, LDLR, XRCC3, PROSER3, PPP1R9B, PYCR3, EP400, DVL1, GRAMD4, PRKCSH, CHSY3, MFAP5, FNDC1, LIMK2, PLK3, SEPTIN8, EFNA2, PRR12, MGAT1, DSE, TRIP10, ADRA1B, DPF1, FIMP1, HSCB, PTDSS1, SNAPC4, METTL23, PRAG1, INKA1, SMTN, MN1, QSOX2, DDRGK1, RPAP1, THAP11, RAP1GAP2, DPF3, NAPA, SPATA2L, TMEM185B, RERE, HYAL2, RUNDC1, AAMP, MED16, MVP, ZNF212, MIA2, ZDHHC7, SH3BP1, AAMDC, SMIM7, IL13RA1, NUBP2, JTB, C1orf159, DNAJB12, TRABD, POU4F2, TSPAN4, ACBD6, ADCY1, HGS, LPCAT1, ZNRD2, AGFG2, NRDC, NELFCD, CEP131, TANGO2, KLHL11, PIAS3, CTSB, COMT, BBOX1, TMEM140, ARMC5, GTPBP3, MTMR14, MON1B, AHRR, SRPRB, ARHGEF1, PDLIM2, SETD1A, RBM23, OAS3, WWC3, LMAN2, VAV2, ENKD1, TMEM208, KMT5B, ARHGAP1, TLCD1, ADM2, POLR2H, TMEM87A, BAD, TNRC6A, RAF1, MLEC, MLLT1, HPS4, LGALS1, CD63, PSENEN, GMPPB, AP4B1, FKBP8, USE1, ALG1, AAR2, DTNB, POLR3A, FLII, PDCD11, SCFD2, NDOR1, STT3A, ZNF579, CLPTM1L, STUB1, TRIM35, CPSF1, TMEM258, PLOD3, ATN1, ADAM19, PIP5K1C, ATP11A, HVCN1, KRTCAP2, DAPK3, SYNDIG1, TUT1, TENM2, TRIM27, SGPL1, SH3BP5L, PRDM16, TOLLIP, ARPC4-TTLL3, ATG4D, SQSTM1, ADGRA3, DNAJB1, ABCB9, USP9X, APH1A, COL1A1, KIAA2013, FLAD1, RNF216, FAM171A1, PPIP5K1, MSTO1, CARD9, CFH, PRMT7, GARRE1, TBL2, C11orf68, PHC1, COX6A1, MIIP, CCDC22, RELL2, FAT1, ACOX3, DRG2, SAP30BP, ATP5F1B, SENP5, SEC13, MRNIP, DUSP8, SLC35B1, JKAMP, ADPGK, DNLZ, SLC25A28, COG1, NAGA, SLIT2, SHKBP1, SLC35H1, CDK11B, SEMA4F, JAGN1, CISD3, GFOD2, SLC25A16, ATP6V0B, HARBI1, KIF1C, WDR55, MAPK3, SLC35B2, UBOX5, NPRL3, UBALD1, ZBTB45, DBNL, CYB5R2, TOMM40L, RPUSD1, NDST1, SFXN3, TMED9, PIPOX, SETD2, CCM2, CTSZ, MED24, G6PC3, ESYT1, FOXK1, FOXC1, PRKAB1, TRMU, FZD5, ITPR3, EMC1, KHDC1, TARBP2, PSD4, ACOX1, SLC61A1, TINF2, FLYWCH2, PPARD, DOLPP1, CNTNAP3, SEC16A, PCIF1, DENND4B, SLC68A1, RMND5B, RTN1, FAM114A1, KHK, STX5, SCAMP3, DDX55, DHX30, SLC35C1, TMBIM6, VARS1, SERPINH1, MFN2, SLFNL1, PNKP, CDPF1, FASTKD4, ITGA10, ZNF274, VPS33A, SSBP4, SLC31A2, DYNC1H1, CCDC61, MMP14, SLC7A6OS, GMDS, EPG5, LOXL1, PCNX1, POM121, RNASEH2C, AIFM1, IKBKG, CTNND1, MPZL3, ATXN2L, AHNAK, ASL, FAS, SLC25A1, DCTN3, SLC25A22, FIZ1, TUSC2, TRIM68, HYOU1, ACTR5, APLP2, CDKN2D, EDC3, ZNF839, CHCHD6, PAXX, ADAMTS4, ABHD14A-ACY1, POLE, ATG101, BOD1L1, PELP1, DOLK, FEM1A, MAFG, SEC61A1, RNH1, SIGMAR1, TPD52L2, CHD8, C5orf58, AIP, PHKG2, WDR37, HAS3, DHX35, ZNF202, EPS8L2, COL6A3, OTUB1
Column: elife-76649-supp1.xlsx-16_FILT-0_2-cluster-8-gene_name

Paper: PMC9377800 (part 6 of 8)
